Paper: PMC5501278
Gene lists read by software from the paper's tables and supplementary files (Rummagene). Names were converted to human gene symbols, whatever the organism studied; row order is not kept.

Column: 12933_2017_567_MOESM1_ESM.xlsx-Sheet1-Gene_Name
Genes (35): AHNAK BMP1 CALD1 CDH1 CDH2 COL5A2 DESI1 DSP FN1 FOXC2 GNG11 IL1RN ITGA5 ITGAV KRT19 KRT7 MITF MMP9 MSN MST1R NUDT13 RGS2 SERPINE1 SNAI2 SNAI3 SPARC TCF4 TFPI2 TSPAN13 VCAN VIM VMAC WNT11 WNT5A WNT5B
